Paper: PMC8396559
Gene lists read by software from the paper's tables and supplementary files (Rummagene). Names were converted to human gene symbols, whatever the organism studied; row order is not kept.

Column: ijms-22-09024.nxml--Entry_Name
Caption: Candidate urine proteomic biomarkers of MOH are shown in **Table 2**  Candidate urine proteomic biomarkers of medication-overuse headachePTGDSUMODAMBPAZGP1ITIH4IGKCRNASE2CST6CST3ALBSERPINA1ACTBAPOHSERPINB3ANXA1HSPG2TTRPSAPNUTF2FABP5B2MS100A11S100A8
Genes (12): PON1, ERVMER34-1, MRS2, APOB, SERPINA1, GC, APOA4, APOE, KNG1, ORM1, PTGDS, AZGP1
